Gene lists read by software from the paper's tables and supplementary files (Rummagene). Names were converted to human gene symbols, whatever the organism studied; row order is not kept.

Genes (646): EDC4, YBX1, SLC25A4, CAD, SND1, SERPINH1, MAP7D3, TJP1, DVL2, H1-3, NUP153, TFIP11, RPL35A, RGPD1, CUX1, CRK, TBC1D15, ESYT1, H2BC12, PNN, PRRC2C, PES1, SF3A2, PUF60, PCM1, SFPQ, RIF1, H2AC1, ESF1, ACTG2, PABPC1, H2AC11, STAT3, CKAP5, RPL7, WAPL, ADD1, PTBP1, AKAP12, DPYSL3, POTEE, BCLAF1, NPM1, EIF3C, GATAD2B, ATP5F1B, EZR, SFXN1, MCM4, LRBA, HNRNPA2B1, MTA2, AHNAK2, PLA2G4A, RBM17, H2BC5, H2AZ1, EPS15L1, PRPF19, SMC1A, NUP214, H4C3, H2AC7, H2BC13, HSPA1B, EGFR, ZNF281, DPYSL5, ZMYND8, NME1-NME2, NAP1L4, RACK1, HSPA8, RPS8, ENO3, HSPA1L, KRT2, RBM14, PSPC1, TP53, H4C2, DST, RBM10, RPL13, HSPA9, ECD, DBNL, MDH2, TUBA3E, EPB41L3, ZCCHC8, H1-6, SMC3, DDX17, ALDOA, ACTBL2, PSME3, PDCD5, PPP1R12A, HSPD1, STAT1, RBM7, TP53BP1, TUBA1B, BASP1, GCN1, SMARCA5, CPSF6, PDAP1, RGPD4, FLNB, H2BC26, DBN1, CEP170, LIMA1, H2AX, H2BC9, EIF3A, MBD3, PRKDC, KRT19, EIF4A2, UCHL1, RARS1, EIF4G1, CSDE1, RRS1, GATAD2A, ANKHD1, H2AC6, RPS24, SEPTIN11, DNM1L, VARS1, EEF1A2, FLNA, TPX2, PRDX1, DDX3X, EIF4G2, PHIP, WDR82, PPP1R10, MAP4, CCNT1, H2BC21, LUZP1, SNW1, CCT6A, TUBB8, DHX29, HSPA5, RBBP7, RPL18A, NAP1L1, UNC45A, CCT3, SF3B3, PRRC2A, RTN4, HNRNPA1L2, RPL10A, RGPD5, ZNF318, PAPOLB, COPG1, H2AC8, VDAC2, NUDC, ARF1, PHB2, HSPA4, FTSJ3, BOD1L1, SART3, EFTUD2, MISP, EIF3E, U2SURP, EXOSC10, LARP1, GOLGA2, H4C13, PHB1, DDX42, TUBA8, MTHFD1, HDLBP, LRRC49, JMJD1C, TCP1, MRTFA, MRE11, CHD3, DVL1, TLN1, PABPC4, NAT10, TIMM50, ERBIN, SALL4, ATP2A2, NOLC1, TOX4, KLC2, USP15, H4C16, CLINT1, SUGP2, SLC3A2, TUBAL3, WDHD1, RAD50, HDAC2, SLC25A11, ACTN4, DCTN1, SYNPO, H2BC3, SLC25A31, H4C6, LIMCH1, PCCB, PA2G4, RANBP3, H4C12, ANKS1A, SNRNP70, THOC2, SF3B2, KRT10, MYH11, ACTA1, GAPDH, PRPF3, STEEP1, DHX15, KPNB1, IFIT5, MYOF, DDX5, CCT2, NUFIP2, ADNP, XAB2, TOP2B, DVL3, NES, BAZ1B, HSPH1, ANLN, HNRNPK, FBL, EFHD2, RPAP3, EIF4A1, H4C4, NME1, MCCC1, RPS14, RBM26, DAB2, KNL1, RDX, EIF3I, CRKL, CAND1, CALD1, ACTA2, MYL6, ENO1, FEN1, HNRNPH1, EIF5, ACTR1A, NUCLEOLIN, SF3A1, PPP1CA, WARS1, SF1, NUP133, PDIA3, TUBB2B, THRAP3, ADAR, RPS6, CDC5L, DES, SCAF11, CBX3, PAICS, RPL5, DDX21, PARP1, YWHAE, TRIM9, ARFGAP1, H2BC18, DSG2, ELP4, KHSRP, REPS1, CCT8, HNRNPM, TPR, H4C14, RGPD2, SUGP1, RBM25, EEF1A1, PPP4R3A, PPP2R1A, NONO, SEPTIN2, RUVBL1, TASOR, ATG2B, TUBA3D, NCK1, NOP56, AFDN, RPL24, PAPOLA, MKI67, TIPRL, SPAG9, RPS7, RPL4, GART, TUBB4A, ZC3HAV1, AHNAK, RPS2, HP1BP3, DCTN2, CORO1B, PRPF8, WDR70, NUP50, PALD1, H4C9, SNRNP200, CCAR2, TUBB1, HCFC1, RPL10, H1-2, RGPD8, ZC3H14, GTF2I, UBAP2, ZNF148, ARID3A, H2BC15, JPT1, LARS1, EIF4E2, NUDT21, G3BP1, RPL6, H2AC25, H2BC17, CDK1, EEF1G, ACTB, MYH9, CTPS1, ACTG1, EPRS1, H2BC11, H2AZ2, ROBO1, SQSTM1, RNPS1, EMSY, DIDO1, TCERG1, MTA1, HNRNPL, YEATS2, H1-4, SF3B1, NASP, VCPIP1, CPS1, TRIR, MTDH, DPYSL2, USP7, GTF2F1, KRT9, KTN1, DYNC1H1, RANBP2, H2AC4, KIF4A, NUP93, TRAP1, MYH10, SON, LRWD1, RPS3A, MCCC2, ALDH18A1, GTF2E2, HSPA1A, RBM27, CNOT12, RPL23A, CHD8, C1QBP, EIF3CL, RPL9, RGPD3, TUBA4A, CAPZA1, MYL12B, PCBP1, SRP68, BRD4, CD2AP, WWOX, CHAMP1, HNRNPR, H2AC15, FLNC, EPB41L2, SCML2, CBX1, MTREX, MAPRE2, POTEF, SMARCA4, TUFM, RBBP4, RAI14, ATXN2L, PDLIM1, RPS12, SF3A3, SLC1A5, KRT18, ATRX, HNRNPA1, H2AC18, BAZ2A, XRCC6, NOL11, MAP1B, H2AJ, WDR36, IGF2BP1, PHF3, EEF1D, STRAP, HNRNPC, ZBTB33, CAPZA2, ACOT1, PEX14, ITSN1, CHD4, CIZ1, RPRD2, LMO7, SKA3, TOX3, GEMIN5, SIN3B, ANKRD17, UBE2O, HSPA2, PDLIM5, DDX3Y, RGPD6, H2AC19, EEF2, YAP1, AHCTF1, SLC25A6, H4C5, EIF3L, CAPZB, TRIM28, CCT7, DDX39B, BAZ1A, TMPO, ZFR, PSMD3, SERBP1, PCCA, EPB41, RPL23, SEPTIN9, SLK, CORO1C, NCAPH, KRT1, CCT5, PPP1CC, PSMD2, RPS3, RPS23, COPG2, PTPN13, HNRNPA0, DDX50, ACOT2, H2AC21, LYPLA2, IRS4, EIF4G3, FIP1L1, EIF3B, BRAP, RPL21, H2AC20, RPS9, HNRNPU, TPGS1, RPL7A, ILF3, KRT7, TUBB, RPL15, ANXA2, ABCD3, YLPM1, SART1, SET, ACACA, BPTF, DDX10, MYBBP1A, SLC25A5, CKB, VIM, DDX46, SEPTIN7, BUB1B, PCBP2, OGT, LBR, CHD5, H1-1, H2AC13, UBAP2L, SRRM2, DHX9, ORC2, H2AC17, SIN3A, KIF23, DDX39A, RPL8, TCOF1, HDAC1, TUBA1C, CTTN, TUBB4B, RPS15A, SCRIB, NELFE, KIF5B, H2AC14, PLIN3, PC, ARF3, MYL12A, RAN, WIPI2, H2BC14, GIGYF2, CHERP, TOP2A, SNX1, HSP90AB1, MRTFB, SNRPA1, RANGAP1, H4C11, TUBB6, EIF4A3, RPL3, ARID3B, FASN, TUBA1A, KDM3B, STMN1, QSER1, EIF4B, XRN1, TP53BP2, MSN, ACACB, ZNF638, EIF5B, RUVBL2, MCM7, PKM, RPL11, PCNP, MED1, HSP90AA1, GAPVD1, TUBA3C, KDM1A, PARK7, HAUS6, HSPA6, HNRNPF, PRPF4, RPS4X, MDC1, H4C8, KRT8, SMARCA1, H2BC1, PHGDH, GPATCH1, GNL2, ACTC1, H2AC12, MATR3, ZC3H11A, RPL28, H4C1, KLC1, H2AC16, CCT6B, IRAK1, CCT4, MPHOSPH10, IK, SYNM, ELOA, TUBB2A, ATP5F1A, UTRN, VDAC3, PPP1CB, TAGLN2, TOX, ACIN1, NUMA1
Column: pr500387m_si_005.xls-1400599180_userCrapDB-GENE
Caption: pr500387m_si_005.xls

Paper: PMC4123944
